Source: Rummagene, which extracts columns of genes from supplementary tables. Genes are given as human symbols even where the study used another organism, and not in the table's order.

Genes (11): CD86, CD80, PTPRC, TIMD4, XCR1, CD70, MRC1, CD274, FCGR1A, CCR7, CD40
Column: pai-10-046.nxml-Table_1-Target

Genes (11): CD4, CD44, CD69, CD86, SELL, CD8A, CD40LG, CXCR3, FCGR1A, KLRG1, PTPRC
Column: pai-10-046.nxml-Table_3-Target

Paper: PMC11888604
